Paper: PMC4754625
Source: Rummagene, which extracts columns of genes from supplementary tables. Genes are given as human symbols even where the study used another organism, and not in the table's order.

Column: supp_djv036_jnci_JNCI_14_0479_s01.docx-3-Locus
Caption: Supplementary Data
Genes (22): ADAM29, BRCA2, CCDC88C, CDCA7, CDYL2, CHST9, EBF1, FOXQ1, FTO, HNF4G, LGR6, MDM4, MRTFA, NTN4, PAX9, PDE4D, RAB3C, RANBP1, SSBP4, TCF7L2, TET2, TGFBR2
